Gene lists read by software from the paper's tables and supplementary files (Rummagene). Names were converted to human gene symbols, whatever the organism studied; row order is not kept.

Genes (9): CD68, CD86, CNR1, GAPDH, HNRNPD, IL23A, IL6, NLRP3, S100A9
Column: ADVS-9999-e78313-s001.docx-2-Gene

Paper: PMC13669225
